Paper: PMC4105126 (part 1 of 3)
Gene lists read by software from the paper's tables and supplementary files (Rummagene). Names were converted to human gene symbols, whatever the organism studied; row order is not kept.

Column: 1752-0509-8-81-S2.xls-Sheet1-Unnamed_3
Caption: level of 30% FDR among the 513 genes (complete data given in Additional file **2**)  Additional file 2: Table S2Gene network analysis for Set 1  Click here for file
Genes (453): ABCA3, ABCB1, ABCC2, ABL1, ACADM, ACE, ACTG1, ADAM17, ADH1A, ADH1B, ADIPOQ, ADRB3, AGAP2, AHR, AKAP10, AKAP13, AKAP9, AKR1C1, AKR1C3, AKT1, AKT2, ALDH1A1, ALDH2, ALDH3A1, ALDOA, ALOX5AP, AMFR, AMPH, ANTXR1, APC, APEX1, APOC2, APOE, AR, ARFGEF2, ASL, ATF1, ATM, ATN1, ATRX, AURKAIP1, AURKB, AXIN1, BAG1, BARD1, BCL2, BGN, BIN1, BIRC5, BLM, BRCA1, BRCA2, CAMK4, CASP10, CASP8, CAV1, CBR1, CBS, CCL1, CCN1, CCNB1, CCND1, CCND2, CCND3, CCNE1, CCNH, CCR7, CD2, CD247, CD3D, CD3E, CD4, CD44, CD9, CDC34, CDK1, CDK2, CDK4, CDK5, CDK7, CDKN1A, CDKN1B, CDKN2A, CDKN2B, CDKN2D, CDS1, CENPE, CENPF, CFLAR, CFP, CLCN3, CNKSR3, CNTNAP1, COASY, COL11A1, COL18A1, COL19A1, COL1A1, COL7A1, COMT, COX11, CREBBP, CSH1, CSK, CSNK1D, CSNK1E, CSTF1, CTCF, CTNNB1, CTSD, CTTN, CXCL12, CXCL8, CXCR4, CYP11A1, CYP11B2, CYP17A1, CYP1A2, CYP1B1, CYP24A1, CYP2B6, CYP2C8, CYP2C9, CYP2D6, CYP2E1, CYP3A7, DAPK1, DBN1, DCC, DCN, DHFR, DHX9, DNMT1, DPYD, E2F2, E2F5, EFNB2, EGF, EGFR, EHMT2, EIF3E, EIF4E, EMG1, EP300, EPHX1, ERBB2, ERBB3, ERCC1, ERCC3, ERCC4, ERCC5, ESR1, ESR2, F2, F5, FANCA, FANCC, FASLG, FASN, FBN1, FCER1A, FCGR2A, FCGR2B, FEN1, FGF3, FGF4, FGFR1, FGFR2, FLNA, FLNB, FN1, FOXA1, FZR1, GAB1, GADD45A, GAPDH, GATA3, GBA1, GGCX, GHR, GHRHR, GLG1, GLO1, GLYAT, GNAS, GNB3, GPC1, GPX1, GPX4, GRB7, GRIK1, GSK3B, GSN, GSR, GSTM3, GSTM4, GSTO1, GSTP1, GSTZ1, GTF2E1, GTF2F1, GZMB, H2AX, HDAC1, HDAC2, HDLBP, HFE, HGF, HIF1A, HLA-A, HLA-B, HLA-C, HLA-DPB1, HLA-DQA1, HLA-DQB1, HMMR, HMOX1, HNF1A, HRAS, HSD11B1, HSD17B2, HSP90AA1, HSP90AB1, HSPA5, HSPB1, ICAM1, ICAM5, IFNG, IGF1R, IGF2, IGF2R, IGFBP1, IGFBP2, IGFBP3, IGFBP5, IGFBP7, IGHMBP2, IL12RB2, IL13, IL1B, IL1RN, IL6, INS, INSR, IRS1, ITGA2, ITGA3, ITGA6, ITGB1BP1, ITGB2, ITGB3, ITGB4, ITGB5, JUN, KEAP1, KIF14, KISS1, KIT, KL, KLK2, KPNB1, KRAS, LASP1, LEPROT, LHCGR, LIG4, LMO4, LPL, LRBA, LRIG1, LRIG3, LRP1, LSP1, LTA, LUM, MAP2K4, MAPK9, MAT2A, MC1R, MEF2C, MGMT, MKI67, MLH1, MMP1, MMP11, MMP12, MMP13, MMP2, MMP7, MMP9, MPG, MPO, MRPL23, MSH2, MSH6, MT2A, MTA1, MTHFD1, MTR, MUC1, MYC, MYCL, MYH9, NANOS1, NANOS3, NCF2, NCF4, NCOA1, NCOA3, NCOA6, NCOR2, NEK2, NELL2, NEU1, NEUROD2, NFKB1, NFKBIA, NME1, NMI, NOTCH1, NOTCH2, NPAS2, NQO1, NQO2, NR4A2, NRIP1, NUMA1, NUP214, ODC1, PARP1, PBX1, PCDHGB4, PCNA, PDCD11, PEMT, PGC, PHB1, PIK3CA, PIK3CB, PIN1, PKMYT1, PLAT, PLAU, PLK1, PLPPR3, POLB, POLD1, PON2, POR, POSTN, PPARA, PPP1CB, PPP2R1A, PPP2R2A, PPP2R5E, PRDM2, PRKACB, PRKACG, PRKAR1A, PRKAR1B, PRKAR2B, PRKCA, PRKDC, PRLR, PRMT1, PRP4K, PRPS1, PRRC2A, PSEN2, PTEN, PTGDS, PTGIS, PTGS2, PTHLH, PTPN1, PTPRF, PTPRJ, PTPRN2, PXDN, RAD23B, RAD50, RAD52, RB1CC1, RBBP8, RELA, REXO2, RHOA, RHOC, RNF2, RRAS2, RRP1B, S100A1, S100A4, SEPHS2, SERPINB5, SERPINE1, SETDB1, SHC1, SHMT1, SLC19A1, SLC38A3, SLC38A6, SLC45A2, SLC6A2, SLC6A3, SLC8A3, SMARCA2, SMARCA4, SOD1, SOD2, SORL1, SP110, SPTAN1, SRD5A1, SREBF1, SST, SSTR2, STARD3, STAT1, STAT6, STIP1, STS, SULT1A1, SULT1E1, TAF1, TBXAS1, TERF1, TERT, TFAP2A, TFAP2C, TFF1, TFRC, TGFB2, TGFBR1, TGFBR2, THOC5, THRA, TIMP3, TLK2, TNFRSF1B, TNFSF10, TNR, TOP2A, TOPBP1, TP53, TPMT, TSG101, TUBA1A, TUBB, TXN2, TYMS, UQCRFS1, XRCC5

Column: 1752-0509-8-81-S2.xls-Sheet1-Unnamed_4
Caption: level of 30% FDR among the 513 genes (complete data given in Additional file **2**)  Additional file 2: Table S2Gene network analysis for Set 1  Click here for file
Genes (462): ACTG1, ADIPOQ, AKAP10, AKR1C1, AKR1C3, AKT1, ALDH2, ALDH3A1, ALDOA, AMFR, APC, APEX1, APOE, AR, ATF1, ATM, ATN1, ATRX, AURKB, BAG1, BARD1, BCL2, BGN, BIN1, BIRC5, BLM, BRCA1, CAMK4, CASP10, CASP8, CAV1, CBS, CCN1, CCNB1, CCND2, CCND3, CCNE1, CCNH, CCR5, CD2, CD247, CD3D, CD4, CD44, CD9, CDC34, CDK1, CDK2, CDK4, CDK5, CDK7, CDKN1A, CDKN2A, CDKN2B, CDKN2D, CDS1, CENPE, CENPF, CFP, CLCN3, CNTNAP1, COL11A1, COL18A1, COL19A1, COL1A1, COL7A1, COMT, COX11, CREBBP, CSK, CSNK1D, CSNK1E, CTCF, CTNNB1, CTSD, CTTN, CXCL12, CXCL8, CXCR4, CYP11A1, CYP11B2, CYP17A1, CYP1B1, CYP24A1, CYP2B6, CYP2C19, CYP2C8, CYP2C9, CYP2D6, CYP2E1, CYP3A7, DBN1, DCN, DHFR, DHX9, DNMT1, DPYD, E2F2, E2F5, EGF, EGFR, EHMT2, EIF3E, EMG1, EP300, EPHX1, ERBB2, ERBB3, ERCC1, ERCC3, ERCC4, ERCC5, ESR1, ESR2, F2, F5, FANCA, FANCC, FASN, FBN1, FCER1A, FCGR2A, FCGR2B, FEN1, FGF3, FGF4, FGFR1, FGFR2, FLNA, FLNB, FN1, FOXA1, FZR1, GAB1, GADD45A, GAPDH, GATA3, GBA1, GET1, GGCX, GHR, GHRHR, GLG1, GLO1, GLYAT, GNAS, GNB3, GPC1, GPX1, GPX4, GRB7, GRIK1, GSK3B, GSN, GSR, GSTA2, GSTM3, GSTM4, GSTO1, GSTP1, GSTZ1, GTF2F1, GZMB, H2AX, HDAC1, HDAC2, HDLBP, HFE, HIF1A, HLA-A, HLA-B, HLA-C, HLA-DPB1, HLA-DQA1, HLA-DQB1, HMMR, HMOX1, HNF1A, HP, HRAS, HSD11B1, HSD17B2, HSP90AA1, HSP90AB1, HSPA5, HSPB1, ICAM1, ICAM5, IGF1R, IGF2, IGF2R, IGFBP1, IGFBP2, IGFBP3, IGFBP5, IGFBP7, IGHMBP2, IL10, IL12RB2, IL13, IL1B, IL1RN, IL6, INS, INSR, IRS1, ITGA2, ITGA3, ITGA6, ITGB1BP1, ITGB2, ITGB3, ITGB4, ITGB5, JUN, KAT2B, KIF14, KISS1, KIT, KL, KLK2, KPNB1, KRAS, LASP1, LEPROT, LHCGR, LIG4, LMO4, LPL, LRBA, LRIG1, LRIG3, LRP1, LSP1, LTA, LUM, MAD2L1, MAP2K4, MAPK9, MAT2A, MC1R, MDM2, MEF2C, MGMT, MKI67, MLH1, MMP1, MMP11, MMP12, MMP2, MMP3, MMP7, MMP9, MPG, MPO, MRE11, MRPL23, MSH2, MSH6, MT2A, MTA1, MTHFD1, MTR, MUC1, MUTYH, MYC, MYCL, MYH9, NANOS3, NCF2, NCF4, NCOA1, NCOA3, NCOA6, NCOR2, NEK2, NELL2, NEU1, NEUROD2, NFKB1, NFKBIA, NME1, NMI, NOTCH1, NOTCH2, NPAS2, NQO1, NQO2, NR3C1, NR4A2, NRIP1, NUMA1, NUP214, ODC1, PARP1, PBX1, PCDHGB4, PCNA, PDCD11, PEMT, PGC, PGR, PHB1, PIK3CA, PIK3CB, PIN1, PKMYT1, PLAT, PLAU, PLK1, PLPPR3, POLB, POLD1, PON1, PON2, POR, POSTN, PPARA, PPP1CB, PPP2R1A, PPP2R2A, PPP2R5E, PRDM2, PRKACB, PRKACG, PRKAR1A, PRKAR1B, PRKAR2A, PRKAR2B, PRKCA, PRKDC, PRLR, PRMT1, PRP4K, PRPS1, PRRC2A, PSEN2, PTCH1, PTEN, PTGIS, PTGS1, PTGS2, PTHLH, PTPN1, PTPRF, PTPRJ, PTPRN2, PXDN, RAD23B, RAD50, RAD52, RB1CC1, RBBP8, RELA, REXO2, RHOA, RHOC, RNF2, RPS6KA1, RRAS2, RRP1B, S100A1, S100A4, SEPHS2, SERPINA2, SERPINB5, SERPINE1, SETDB1, SHC1, SHMT1, SLC19A1, SLC38A1, SLC38A3, SLC38A6, SLC45A2, SLC6A2, SLC6A3, SLTM, SMARCA2, SMARCA4, SOD1, SOD2, SORL1, SP110, SPOCK2, SPTAN1, SRD5A1, SRD5A2, SREBF1, SST, SSTR1, SSTR2, SSTR4, STARD3, STARD8, STAT1, STAT6, STIP1, STMN1, STS, SULT1A1, SULT1E1, TAF1, TBP, TBXAS1, TERF1, TERF2, TERT, TFAP2A, TFAP2B, TFAP2C, TFF1, TFRC, TG, TGFB2, TGFBR1, TGFBR2, THOC5, THRA, TIMP2, TIMP3, TLK2, TNF, TNFRSF1A, TNFRSF1B, TNFSF10, TNR, TOP2A, TOPBP1, TP53, TP53BP1, TPD52, TPMT, TRIM25, TSG101, TTK, TUBA1A, TUBA3C, TUBA4A, TUBB, TWIST1, TXN, TXN2, TXNRD1, TYMS, UBE2I, UCP2, UGT2B7, UQCRFS1, VDR, VEGFA, VIM, WEE1, WNT10B, WRN, XPC, XRCC1, XRCC4, XRCC5, XRCC6, YWHAH, YWHAQ

Column: 1752-0509-8-81-S2.xls-Sheet2-Unnamed_3
Caption: level of 30% FDR among the 513 genes (complete data given in Additional file **2**)  Additional file 2: Table S2Gene network analysis for Set 1  Click here for file
Genes (422): ABCA3, ABL1, ACACA, ACADM, ACE, ACTG1, ADAM17, ADH1B, ADIPOQ, ADRB3, AGAP2, AHR, AKAP10, AKAP13, AKAP9, AKR1C1, AKR1C3, AKT1, ALDH1A1, ALDH2, ALDH3A1, ALDOA, ALOX5AP, AMFR, ANTXR1, APC, APEX1, APOC2, APOE, AR, ARHGAP25, ASL, ATF1, ATM, ATN1, ATRX, AURKAIP1, AURKB, BAG1, BARD1, BCL2, BGN, BIN1, BIRC5, BLM, BRCA1, CAMK4, CASP10, CASP8, CAV1, CBR1, CBS, CCN1, CCNB1, CCND1, CCND2, CCND3, CCNH, CD2, CD247, CD3D, CD4, CD44, CD9, CDC34, CDK2, CDK4, CDK5, CDK7, CDKN1A, CDKN2A, CDKN2B, CDKN2D, CDS1, CENPE, CENPF, CFP, CLCN3, CNKSR3, CNTNAP1, COL11A1, COL18A1, COL19A1, COL1A1, COL7A1, COMT, COX11, CREBBP, CSH1, CSK, CSNK1D, CSNK1E, CSTF1, CTCF, CTNNB1, CTSD, CTTN, CXCL12, CXCL8, CXCR4, CYP11A1, CYP11B2, CYP17A1, CYP1A2, CYP1B1, CYP24A1, CYP2B6, CYP2C8, CYP2D6, CYP2E1, DAPK1, DBN1, DCC, DCN, DHFR, DHX9, DNMT1, DPYD, E2F2, E2F5, EFNB2, EGF, EGFR, EHMT2, EIF3E, EMG1, EP300, EPHX1, ERBB2, ERBB3, ERCC1, ERCC4, ERCC5, ESR1, F2, FASN, FBN1, FCER1A, FCGR2A, FCGR2B, FEN1, FGF3, FGF4, FGFR1, FGFR2, FLNA, FLNB, FN1, FOXA1, FZR1, GAB1, GADD45A, GAPDH, GATA3, GBA1, GET1, GGCX, GHRH, GHRHR, GLG1, GLO1, GNAS, GNB3, GPC1, GPX1, GPX4, GRB7, GRIK1, GSK3B, GSN, GSTM3, GSTM4, GSTO1, GSTP1, GTF2E1, GTF2F1, GZMB, H2AX, HDAC1, HDAC2, HDLBP, HGF, HIF1A, HLA-A, HLA-B, HLA-C, HLA-DPB1, HLA-DQA1, HLA-DQB1, HMMR, HNF1A, HRAS, HSD11B1, HSD17B2, HSP90AA1, HSP90AB1, HSPA5, HSPB1, ICAM1, IGF1R, IGF2, IGF2R, IGFBP1, IGFBP2, IGFBP3, IGFBP5, IGFBP7, IGHMBP2, IL10, IL12RB2, IL13, IL18, IL1B, IL1RN, IL6, INSR, IRS1, ITGA2, ITGA3, ITGA6, ITGAV, ITGB1BP1, ITGB2, ITGB3, ITGB4, ITGB5, JUN, KEAP1, KIF14, KISS1, KIT, KL, KPNB1, KRAS, LASP1, LEP, LEPROT, LHCGR, LIG4, LMO4, LPL, LRBA, LRIG1, LRIG3, LRP1, LSP1, LUM, MAPK8, MC1R, MGMT, MMP1, MMP11, MMP12, MMP13, MMP2, MMP3, MMP7, MMP9, MPG, MPO, MRE11, MRPL23, MSH2, MSH6, MT2A, MTA1, MTHFD1, MUC1, MYC, MYCL, MYH9, NANOS1, NCF2, NCF4, NCOA1, NCOA6, NCOR2, NEK2, NELL2, NEU1, NEUROD2, NFKB1, NFKBIA, NME1, NMI, NOTCH1, NOTCH2, NPAS2, NQO1, NQO2, NR4A2, NRIP1, NUMA1, NUP214, ODC1, PARP1, PBX1, PCDHGB4, PCNA, PDCD11, PGC, PHB1, PIK3CA, PIN1, PKMYT1, PLAT, PLAU, PLPPR3, POLB, POLD1, PON1, PON2, POR, POSTN, PPARA, PPP1CB, PPP2R1A, PPP2R2A, PPP2R5E, PRDM2, PRKACB, PRKACG, PRKAR1A, PRKAR1B, PRKAR2B, PRKCA, PRKDC, PRLR, PRMT1, PRP4K, PRPS1, PRRC2A, PSEN2, PTGIS, PTGS1, PTPN1, PTPRF, PTPRN2, PXDN, RAD23B, RAD50, RB1CC1, RBBP8, RELA, REXO2, RHOA, RHOC, RNF2, RPS6KA1, RRAS2, RRP1B, S100A1, S100A4, SEPHS2, SERPINA2, SERPINB5, SERPINE1, SETDB1, SHC1, SHMT1, SLC38A1, SLC38A3, SLC38A6, SLC45A2, SLC6A2, SLC6A3, SLC8A3, SMARCA2, SMARCA4, SOD1, SOD2, SORL1, SP110, SPOCK2, SPTAN1, SRD5A1, SRD5A2, SREBF1, SST, SSTR2, STARD3, STAT6, STIP1, STS, SULT1A1, TBXAS1, TERF1, TERF2, TERT, TFAP2A, TFAP2C, TFF1, TFRC, TG, TGFB2, TGFBR2, THOC5, TIMP3, TNFRSF1A, TNFRSF1B, TNFSF10, TNR, TOP2A, TOPBP1, TP53, TP53BP1, TPD52, TPMT, TSG101, TTK, TUBA1A, TUBB, TXN, TXN2, TYMS, UBE2I, UCP2, VDR, WEE1, WRN, XPC, XRCC5

Column: 1752-0509-8-81-S2.xls-Sheet2-Unnamed_4
Caption: level of 30% FDR among the 513 genes (complete data given in Additional file **2**)  Additional file 2: Table S2Gene network analysis for Set 1  Click here for file
Genes (415): ACADM, ADIPOQ, AHR, AKAP10, AKAP13, AKR1C1, AKR1C3, AKT1, ALDH2, ALDOA, APOE, AR, ATF1, ATM, ATN1, ATRX, AURKAIP1, BAG1, BARD1, BIN1, BIRC5, BLM, BRCA1, CASP10, CASP8, CAV1, CBR1, CCN1, CCNB1, CCND1, CCNH, CD2, CD247, CD3D, CD4, CD44, CD9, CDC34, CDK2, CDK4, CDK7, CDKN1A, CDKN2A, CDKN2B, CDKN2D, CDS1, CENPE, CENPF, CFP, CLCN3, CNTNAP1, COL11A1, COL18A1, COL1A1, COL7A1, COMT, COX11, CREBBP, CSH1, CSNK1D, CSNK1E, CSTF1, CTCF, CTNNB1, CTSD, CTTN, CXCL12, CXCL8, CXCR4, CYP11A1, CYP17A1, CYP1A2, CYP1B1, CYP24A1, CYP2B6, CYP2C8, CYP2D6, CYP2E1, DCN, DHFR, DHX9, DNMT1, DPYD, E2F2, E2F5, EFNB2, EGF, EGFR, EHMT2, EIF3E, EMG1, EP300, EPHX1, ERBB2, ERBB3, ERCC1, ERCC5, ESR1, ESR2, F2, FANCA, FANCC, FASN, FBN1, FCGR2A, FCGR2B, FEN1, FGF3, FGF4, FGFR1, FGFR2, FLNA, FLNB, FN1, FOXA1, FZR1, GAB1, GADD45A, GAPDH, GATA3, GBA1, GET1, GGCX, GHRHR, GLG1, GLO1, GNAS, GPC1, GPX1, GPX4, GRB7, GRIK1, GSK3B, GSN, GSTM3, GSTM4, GSTO1, GSTP1, GTF2F1, GZMB, H2AX, HDAC2, HDLBP, HGF, HIF1A, HLA-A, HLA-B, HLA-C, HLA-DPB1, HLA-DQA1, HLA-DQB1, HMOX1, HNF1A, HRAS, HSD11B1, HSP90AA1, HSP90AB1, HSPA5, HSPB1, HSPB2, ICAM1, ICAM5, IGF1R, IGF2, IGF2R, IGFBP1, IGFBP2, IGFBP3, IGFBP5, IGFBP7, IGHMBP2, IL10, IL13, IL18, IL1B, IL1RN, IL6, INSR, IRS1, ITGA2, ITGA3, ITGA6, ITGB1BP1, ITGB2, ITGB3, ITGB4, ITGB5, JUN, KEAP1, KIF14, KIT, KL, KPNB1, KRAS, LASP1, LEP, LEPROT, LHCGR, LIG4, LMO4, LPL, LRBA, LRIG1, LRIG3, LSP1, LTA, LUM, MAD2L1, MAP2K4, MAPK8, MAT2A, MC1R, MGMT, MMP1, MMP11, MMP12, MMP13, MMP2, MMP3, MMP7, MMP9, MPG, MPO, MRE11, MRPL23, MSH2, MSH6, MT2A, MTA1, MTHFD1, MUC1, MYC, MYCL, MYH9, NANOS1, NCF2, NCF4, NCOA1, NCOA3, NCOA6, NCOR2, NEK2, NELL2, NEU1, NEUROD2, NF2, NFKB1, NFKBIA, NME1, NMI, NOTCH1, NOTCH2, NPAS2, NQO1, NQO2, NR4A2, NRIP1, NUMA1, NUP214, ODC1, PARP1, PBX1, PCDHGB4, PCNA, PDCD11, PEMT, PGC, PHB1, PIK3CB, PIN1, PKMYT1, PLAT, PLAU, PLK1, PLPPR3, POLB, POLD1, PON1, PON2, POR, POSTN, PPARA, PPP1CB, PPP2R1A, PPP2R2A, PPP2R5E, PRDM2, PRKACB, PRKACG, PRKAR1A, PRKAR1B, PRKAR2A, PRKAR2B, PRKCA, PRKDC, PRLR, PRMT1, PRP4K, PRPS1, PRRC2A, PSEN2, PTGIS, PTGS1, PTPN1, PTPRF, PTPRN2, PXDN, RAD23B, RAD50, RAD52, RB1CC1, RBBP8, RELA, REXO2, RHOA, RHOC, RNF2, RPS6KA1, RRAS2, RRP1B, S100A1, S100A4, SEPHS2, SERPINA2, SERPINB5, SERPINE1, SETDB1, SHC1, SHMT1, SLC19A1, SLC38A1, SLC38A3, SLC38A6, SLC45A2, SLC6A2, SLC6A3, SLC8A3, SMARCA2, SMARCA4, SOD1, SOD2, SORL1, SP110, SPOCK2, SPTAN1, SRD5A1, SRD5A2, SREBF1, SST, SSTR1, SSTR2, STARD3, STARD8, STAT1, STAT6, STIP1, STMN1, STS, SULT1A1, TAF1, TBP, TBXAS1, TERF1, TERF2, TERT, TFAP2A, TFAP2B, TFAP2C, TFF1, TFRC, TG, TGFB2, TGFBR2, THOC5, THRA, TIMP2, TIMP3, TLK2, TNFRSF1A, TNFRSF1B, TNFSF10, TNR, TOP2A, TOPBP1, TP53, TP53BP1, TPD52, TPMT, TRIM25, TSG101, TTK, TUBA1A, TUBA3C, TUBA4A, TUBB, TWIST1, TXN, TXN2, TXNRD1, TYMS, UBE2I, UCP2, UQCRFS1, VDR, VEGFA, VIM, WEE1, WNT10B, WRN, XPC, XRCC1, XRCC5, XRCC6, YWHAH, YWHAQ

Column: 1752-0509-8-81-S2.xls-Sheet3-Unnamed_3
Caption: level of 30% FDR among the 513 genes (complete data given in Additional file **2**)  Additional file 2: Table S2Gene network analysis for Set 1  Click here for file
Genes (387): ABCA3, ABCC2, ABL1, ACE, ACTG1, ADAM17, ADH1A, ADH1B, ADIPOQ, ADRB2, ADRB3, AHR, AKAP10, AKAP13, AKAP9, AKR1C1, AKR1C3, AKT1, AKT2, ALDH1A1, ALDH2, ALDH3A1, ALDOA, ALOX5AP, AMFR, AMPH, APC, APEX1, APOC2, APOE, AR, ATF1, ATN1, ATRX, AURKB, AXIN1, BAG1, BARD1, BCL2, BGN, BIN1, BIRC5, BRCA1, CALCR, CAMK4, CASP10, CASP8, CAV1, CBR1, CBS, CCL1, CCN1, CCND1, CCND2, CCND3, CCNE1, CCNH, CCR7, CD2, CD247, CD3E, CD4, CD44, CD9, CDK1, CDK2, CDK4, CDK5, CDK6, CDK7, CDKN1A, CDKN1B, CDKN2A, CDKN2B, CDKN2D, CDS1, CENPE, CENPF, CFLAR, CFP, CNTNAP1, COASY, COL11A1, COL18A1, COL19A1, COL7A1, COMT, CREBBP, CSK, CSNK1D, CSNK1E, CTCF, CTLA4, CTNNB1, CTSD, CTTN, CXCL12, CXCL8, CXCR4, CYP11A1, CYP11B2, CYP17A1, CYP1A1, CYP24A1, CYP2B6, CYP2C9, CYP3A4, CYP3A7, DBN1, DCN, DHFR, DHX9, DNMT1, DPYD, E2F2, E2F5, EHMT2, EIF3E, EMG1, EP300, EPHX1, ERBB2, ERBB3, ERCC1, ERCC2, ERCC3, ERCC4, ERCC5, ERCC6, ESR1, ESR2, F2, FANCA, FASN, FBN1, FCER1A, FCGR2A, FEN1, FGF3, FGF8, FGFR1, FGFR2, FGFR4, FLNA, FLNB, FLNC, FN1, FOXA1, FZR1, GAB1, GAPDH, GATA3, GBA1, GGCX, GHR, GHRHR, GLG1, GLYAT, GNAS, GP1BA, GPC1, GPER1, GPX1, GPX4, GRB7, GRIK1, GSK3B, GSN, GSR, GSTA2, GSTM4, GSTM5, GSTO1, GSTP1, GSTZ1, H2AX, HDAC1, HDAC2, HDLBP, HIF1A, HLA-A, HLA-B, HLA-C, HLA-DPB1, HLA-DQA1, HLA-DQB1, HMOX1, HNF1A, HP, HRAS, HSD11B1, HSD17B2, HSP90AA1, HSP90AB1, HSPA5, HSPB2, ICAM1, ICAM5, IGF1R, IGF2, IGF2R, IGFALS, IGFBP1, IGFBP2, IGFBP3, IGFBP5, IGFBP7, IL12RB2, IL13, IL1A, IL1B, IL6, INS, INSR, IRS1, ITGA2, ITGA3, ITGA6, ITGB1BP1, ITGB2, ITGB4, ITGB5, JUN, KAT2B, KIT, KL, KLKB1, KPNA5, KPNB1, KRAS, LASP1, LEPROT, LIG4, LMO4, LPL, LRBA, LSP1, LUM, MAPK9, MAT2A, MBD3, MC1R, MDM2, MEF2C, MKI67, MLH1, MMP1, MMP11, MMP12, MMP2, MMP7, MMP9, MPG, MRPL23, MSH6, MT2A, MTA1, MTHFD1, MTHFR, MUC1, MUC5AC, MUC6, MUTYH, MYC, MYCL, MYH9, NANOS3, NCF4, NCOA1, NCOA2, NCOA3, NCOR2, NEK2, NELL1, NELL2, NEU1, NFKB1, NFKBIA, NME1, NMI, NPAS2, NQO1, NQO2, NR3C1, NRAS, NRIP1, NUMA1, NUP214, ODC1, PARP1, PBX1, PCDHGB4, PCNA, PDCD11, PEMT, PGR, PHB1, PIK3CA, PIK3CB, PKMYT1, PLAT, POLB, PON2, POR, POSTN, POU1F1, PPARA, PPP1CB, PPP2R2A, PPP2R5E, PRKACB, PRKACG, PRKAR1A, PRKAR1B, PRKAR2B, PRKCA, PRKDC, PRLR, PRRC2A, PTCH1, PTEN, PTGS2, PTH, PTHLH, PTPN1, PTPRJ, PTPRN2, PXDN, RAD50, RAD52, RB1, RB1CC1, RBBP8, RELA, RHOA, RNASEL, S100A1, S100A4, SEPHS2, SETDB1, SHC1, SKP2, SLC38A3, SLC38A6, SLC45A2, SLC6A2, SLC6A3, SMARCA2, SMARCA4, SOD1, SOD2, SORL1, SP110, SRC, SRD5A1, SREBF1, SSTR1, SSTR2, STARD3, STIP1, SULT1A1, SULT1E1, TAF1, TBP, TFAP2C, TFRC, TGFA, TGFB1, TGFBR2, THBS3, THOC5, THRA, TLK2, TLR4, TNF, TNFRSF1A, TNR, TOP2A, TOPBP1, TP53, TP73, TRIM25, TUBA1A, TUBA3C, TWIST1, TYMS, UGT1A1

Column: 1752-0509-8-81-S2.xls-Sheet3-Unnamed_4
Caption: level of 30% FDR among the 513 genes (complete data given in Additional file **2**)  Additional file 2: Table S2Gene network analysis for Set 1  Click here for file
Genes (389): ABL1, ADAM17, AKR1C3, ALDH1A1, ALDH2, ALDH3A1, ALOX5AP, AMFR, AMPH, ATN1, ATRX, AURKB, BAG1, BARD1, BCL2, BIN1, BIRC5, BRCA1, CALCR, CAMK4, CASP10, CASP8, CAV1, CBR1, CBS, CCN1, CCND2, CCND3, CCNE1, CCNH, CD2, CD3E, CD9, CDK1, CDK2, CDK4, CDK6, CDK7, CDKN1A, CDKN1B, CDKN2B, CDKN2D, CDS1, CENPE, CENPF, CFLAR, CFP, CLCN3, CNTNAP1, COASY, COL11A1, COL18A1, COL19A1, COL7A1, COMT, COX11, CREBBP, CSK, CSNK1D, CSNK1E, CTLA4, CTNNB1, CTSD, CTTN, CXCL8, CXCR4, CYP11A1, CYP11B2, CYP1A1, CYP24A1, CYP2B6, CYP2C9, CYP3A4, CYP3A7, DBN1, DCN, DNMT1, DPYD, E2F5, EIF3E, EMG1, EP300, EPHX1, ERBB2, ERBB3, ERCC3, ERCC4, ERCC5, ERCC6, ESR1, FBN1, FCER1A, FGF3, FGF8, FGFR1, FGFR2, FGFR4, FLNA, FLNB, FLNC, FN1, FZR1, GAPDH, GATA3, GBA1, GET1, GGCX, GHR, GLG1, GLYAT, GNAS, GNB3, GP1BA, GPC1, GPER1, GPX1, GPX4, GRB7, GRIK1, GSK3B, GSR, GSTA2, GSTM3, GSTM4, GSTM5, GSTP1, GSTT1, H2AX, HDAC1, HDAC2, HDLBP, HIF1A, HLA-A, HLA-B, HLA-C, HLA-DPB1, HLA-DQA1, HLA-DQB1, HMOX1, HRAS, HSD11B1, HSP90AA1, HSP90AB1, HSPA5, HSPB2, ICAM1, ICAM5, IGF1R, IGF2, IGF2R, IGFALS, IGFBP1, IGFBP2, IGFBP3, IGFBP5, IGFBP7, IL12RB2, IL13, IL1A, IL1B, INS, INSR, IRS1, ITGA2, ITGA6, ITGB2, ITGB4, ITGB5, JUN, KAT2B, KISS1, KIT, KL, KLKB1, KPNA5, KPNB1, KRAS, LASP1, LEPROT, LMO4, LPL, LRBA, LRIG1, LSP1, LUM, MAPK9, MAT2A, MBD3, MC1R, MDM2, MDM4, MEF2C, MKI67, MLH1, MMP1, MMP11, MMP12, MMP2, MMP7, MMP9, MRPL23, MSH2, MSH6, MT2A, MTA1, MTHFD1, MTHFR, MUC1, MUC5AC, MUC6, MUTYH, MYC, MYCL, MYH9, NANOS3, NCF4, NCOA1, NCOA2, NCOA3, NCOA6, NCOR2, NEK2, NELL1, NELL2, NEU1, NFKB1, NFKBIA, NME1, NMI, NOTCH2, NPAS2, NQO1, NR3C1, NR4A2, NRAS, NRIP1, NUMA1, NUP214, ODC1, PARP1, PBX1, PCDHGB4, PCNA, PDCD11, PEMT, PGR, PHB1, PIK3CB, PKMYT1, PLAT, PLAU, POLB, PON2, POR, POSTN, POU1F1, PPARA, PPP1CB, PPP2R1A, PPP2R2A, PPP2R5E, PRKACB, PRKAR1A, PRKAR1B, PRKAR2B, PRKCA, PRKDC, PRLR, PRMT1, PRPS1, PRRC2A, PTCH1, PTEN, PTGS2, PTH, PTHLH, PTPN1, PTPRF, PTPRJ, PTPRN2, PXDN, RAD23B, RAD50, RAD51, RAD52, RARB, RB1, RB1CC1, RBBP8, RELA, REXO2, RHOA, RHOC, RNASEL, RRAS2, S100A1, S100A4, SEPHS2, SERPINB5, SERPINE1, SETDB1, SHBG, SHC1, SKP2, SLC19A1, SLC38A1, SLC38A3, SLC38A6, SLC45A2, SLC6A2, SLC6A3, SMARCA2, SMARCA4, SOD1, SOD2, SORL1, SP110, SPOCK2, SPTAN1, SRC, SRD5A1, SREBF1, SSTR1, SSTR2, SSTR5, STARD3, STAT1, STAT6, STIP1, STMN1, STS, SULT1A1, SULT1E1, TAF1, TBP, TBXAS1, TERF1, TFAP2A, TFAP2B, TFAP2C, TFF1, TFRC, TGFB1, TGFB2, TGFBR2, THBS3, THRA, TIMP2, TIMP3, TLK2, TLR4, TNF, TNFSF10, TNR, TOP2A, TOPBP1, TP53, TP53BP1, TP73, TPD52, TRIM25, TSG101, TTK, TUBA1A, TUBA3C, TUBA4A, TUBB, TWIST1, TXN, TXNRD1, TYMS, UBE2I, UCP2, UGT1A1, UGT1A6, UGT2B15, UGT2B7, UQCRFS1, VDR, VEGFA, VIM, XDH, XPC, XRCC1, XRCC4, XRCC5, XRCC6, YWHAH, YWHAQ

Column: 1752-0509-8-81-S3.xls-Sheet1-Unnamed_3
Caption: Set 1 a total of 4619 edges are found with a significance level of **3**  Additional file 3: Table S3Gene network analysis for Set 2  Click here for file
Genes (679): AATF, ABCA1, ABCA3, ABCB8, ABCC2, ABCC4, ABL1, ACACA, ACAD10, ACADM, ACAP1, ACD, ACE, ACTG1, ADAM12, ADAM17, ADH1A, ADH1B, ADH1C, ADIPOQ, ADIPOR1, ADIPOR2, ADRB2, ADRB3, AGAP2, AHR, AKAP10, AKAP13, AKAP9, AKR1C1, AKR1C2, AKR1C3, AKT1, AKT2, ALDH1A1, ALDH1L1, ALDH2, ALDH3A1, ALDOA, ALOX12B, ALOX5AP, AMFR, AMPH, ANAPC2, ANTXR1, APC, APEX1, APOE, AR, ARFGEF2, ARHGAP25, ASL, ATF1, ATM, ATN1, ATP8B1, ATRX, AURKA, AURKAIP1, AURKB, AXIN1, BAG1, BARD1, BCAR3, BCAS1, BCAS2, BCAS3, BCAS4, BCCIP, BCL11A, BCL2, BGN, BID, BIN1, BIRC5, BLM, BRAF, BRCA1, BRCA2, BRMS1, BUB1, BUB1B, BUB3, C1QA, CALCOCO1, CALCR, CAMK4, CASP10, CASP8, CATSPERB, CAV1, CBR1, CBR3, CBS, CCL1, CCN1, CCNB1, CCNB2, CCND1, CCND2, CCND3, CCNE1, CCNH, CCR5, CCR7, CD2, CD247, CD3D, CD3E, CD3G, CD4, CD44, CD9, CD93, CDC34, CDK1, CDK12, CDK2, CDK4, CDK5, CDK6, CDK7, CDK8, CDKN1A, CDKN2A, CDKN2B, CDKN2C, CDKN2D, CDS1, CDT1, CENPE, CENPF, CFLAR, CFP, CHEK1, CHEK2, CHST3, CIC, CLCA2, CLCN3, CNNM4, CNTN6, COASY, COL11A1, COL18A1, COL19A1, COL1A1, COL7A1, COMT, COX11, CPLANE1, CREBBP, CROT, CRY2, CSH1, CSK, CSNK1D, CSNK1E, CSPP1, CSTF1, CTCF, CTIF, CTLA4, CTNNB1, CTSD, CTTN, CXCL12, CXCL8, CXCR4, CYB5R4, CYP11A1, CYP11B2, CYP17A1, CYP19A1, CYP1A1, CYP1A2, CYP1B1, CYP24A1, CYP2B6, CYP2C19, CYP2C8, CYP2C9, CYP2D6, CYP2E1, CYP3A4, CYP3A5, CYP3A7, DAPK1, DBN1, DCC, DCN, DHFR, DHX9, DIP2C, DIRAS3, DMBT1, DMTF1, DNASE1, DNMT1, DNMT3B, DPAGT1, DPYD, DRD2, E2F2, E2F5, EBAG9, ECHDC1, EFNB2, EGF, EGFR, EHF, EHMT1, EHMT2, EIF3E, EIF4E, EMG1, EP300, EPHX1, ERBB2, ERBB3, ERCC1, ERCC2, ERCC3, ERCC5, ESPL1, ESR1, ESR2, ESRRG, ETV6, EXO1, F2, F5, FANCA, FANCE, FANCF, FANCG, FANCI, FANCL, FASLG, FASN, FBN1, FBXW7, FCER1A, FCGR2A, FCGR2B, FEN1, FGF4, FGF8, FGFR1, FGFR2, FGFR4, FLNA, FLNB, FLNC, FN1, FOXA1, FOXP3, FZR1, GAB1, GADD45A, GAPDH, GATA3, GGA1, GGCX, GHR, GHRH, GHRHR, GHSR, GIPC1, GLG1, GLI1, GLO1, GLYAT, GMNN, GNAS, GNB3, GNRHR, GP1BA, GPC1, GPX1, GPX4, GRB7, GREB1, GREB1L, GREM1, GRIK1, GRIN2D, GSK3B, GSN, GSR, GSTA1, GSTM1, GSTM2, GSTM3, GSTM4, GSTM5, GSTO1, GSTP1, GSTZ1, GTF2A1, GTF2E1, GTF2F1, GZMB, H2AX, HDAC1, HDAC2, HDLBP, HFE, HGF, HIF1A, HLA-A, HLA-B, HLA-C, HLA-DPB1, HLA-DQB1, HMMR, HNF1A, HOXA3, HOXB13, HP, HRAS, HSD11B1, HSD17B1, HSD17B12, HSD17B2, HSD17B7, HSP90AA1, HSP90AB1, HSPA5, HSPB1, HSPB2, HTR3B, HUS1, ICAM1, ICAM5, IFNG, IGF1, IGF1R, IGF2R, IGFALS, IGFBP1, IGFBP2, IGFBP3, IGFBP5, IGFBP7, IGHMBP2, IKZF3, IL12RB2, IL13, IL17RB, IL1A, IL1B, IL1RN, IL4, IL6, ING1, INHBE, INS, INSR, IRAK3, IRS1, IRS2, ITGA2, ITGA3, ITGA6, ITGAV, ITGB1BP1, ITGB2, ITGB3, ITGB4, ITGB5, IVNS1ABP, JUN, KDM5B, KDR, KEAP1, KIF14, KISS1, KIT, KITLG, KL, KLF11, KLK10, KLK2, KLKB1, KPNB1, KRAS, LASP1, LEP, LEPROT, LIG4, LMO4, LPL, LRBA, LRIG1, LRP1, LRRFIP1, LSP1, LTA, MAGEC2, MAP2K4, MAP3K1, MAPK13, MAPK8, MAPK9, MAPKBP1, MAT2A, MBD2, MBD3, MBD4, MC1R, MCC, MDM2, MEF2C, MGMT, MKI67, MLH1, MLXIPL, MMP1, MMP11, MMP12, MMP13, MMP2, MMP7, MMP9, MPG, MPO, MRE11, MRPL23, MRPL41, MRPS30, MSH2, MSH3, MSH6, MT2A, MTA1, MTHFD1, MTHFR, MTR, MTRR, MTUS1, MTUS2, MUC1, MUC5AC, MUC6, MUS81, MUTYH, MYC, MYH1, MYH7B, MYH9, NAA16, NBN, NCF2, NCF4, NCOA1, NCOA2, NCOA3, NCOA6, NCOR1, NCOR2, NEK2, NELL1, NEU1, NEUROD2, NF2, NFKB1, NFKBIA, NME1, NMI, NOTCH1, NOTCH2, NPAS2, NQO1, NQO2, NR1I2, NR3C1, NR4A2, NRAS, NRIP1, NRXN2, NTRK3, NUMA1, NUP133, NUP214, ODC1, OGG1, PALB2, PARP1, PBRM1, PBX1, PDCD11, PDZK1, PELP1, PEMT, PGAP3, PGC, PGR, PHB1, PIK3CA, PIK3CB, PIN1, PLAT, PLAU, PLD2, PLPPR3, POLD1, POLQ, PON1, PON2, POSTN, POT1, POU1F1, PPARA, PPARGC1A, PPM1D, PPP1CB, PPP2R1A, PPP2R1B, PPP2R2A, PPP2R5E, PRDM2, PRKACB, PRKACG, PRKAR1A, PRKAR1B, PRKAR2A, PRKAR2B, PRKCA, PRKDC, PRLR, PRMT1, PRP4K, PRPS1, PRRC2A, PSEN2, PTCH1, PTEN, PTGDS, PTGES, PTGIS, PTGS1, PTGS2, PTH, PTHLH, PTPN1, PTPRF, PTPRJ, PTPRN2, PTPRT, PXDN, RAD1, RAD17, RAD23B, RAD50, RAD51, RAD51C, RAD52, RARB, RASAL2, RB1, RB1CC1, RBBP8, RECK, RELA, REV3L, REXO2, RGL1, RHOA, RIMS2, RNF2, RPGRIP1, RPS6KA1, RRAS2, RRP1B, S100A1, S100A4, SEPHS2, SEPTIN4, SERPINB5, SERPINE1, SETDB1, SH3GLB1, SHARPIN, SHBG, SHC1, SHMT1, SIK3, SKP2, SLC19A1, SLC45A2, SLC4A7, SLC6A2, SMARCA2, SMARCA4, SMURF1, SNAI2, SNCG, SOD1, SORL1, SP110, SPOCK2, SPTAN1, SRC, SRD5A1, SRD5A2, SREBF1, SST, SSTR2, SSTR3, STARD3, STAT1, STAT6, STEAP1, STIP1, STK11, STMN1, STS, SULT1A1, SULT1E1, SZT2, TACC2, TBP, TBX2, TBX4, TERF1, TERF2, TERF2IP, TFAP2A, TFAP2B, TFAP2C, TFF1, TFR2, TFRC, TG, TGFA, TGFB1, TGFB2, TGFBR2, THOC5, THRA, TIMELESS, TIMP2, TIMP3, TLK2, TLR3, TNF, TNFRSF10B, TNFRSF10C, TNFRSF10D, TNFSF10, TNKS, TOP2A, TOX3, TP53, TPD52, TPD52L1, TPMT, TRIOBP, TUBB, TUBD1, TXN, TXN2, TXNRD2, TYMS, UBE2I, UCP2, UGT2B15, USP1, VDR, VEGFA, WEE1, XRCC4, XRCC5, XRCC6, YWHAQ, ZFP64, ZFYVE26, ZNF646

Column: 1752-0509-8-81-S3.xls-Sheet1-Unnamed_4
Caption: Set 1 a total of 4619 edges are found with a significance level of **3**  Additional file 3: Table S3Gene network analysis for Set 2  Click here for file
Genes (707): AATF, ABCA3, ABCB1, ABCB8, ABCC2, ABCC4, ABL1, ACAD10, ACADM, ACD, ACE, ADH1A, ADH1C, ADIPOQ, ADIPOR1, ADIPOR2, ADRB2, AHR, AKR1C2, AKR1C3, AKT1, ALDH1A1, ALDH2, ALDH3A1, ALDOA, ALOX12B, ALOX5AP, AMPH, ANAPC2, APC, APEX1, APOE, AR, ARHGAP25, ASL, ATF1, ATP8B1, AURKAIP1, AURKB, AXIN1, BAG1, BARD1, BCAR3, BCAS1, BCAS2, BCAS3, BCAS4, BCCIP, BCL2, BID, BIN1, BIRC5, BLM, BRAF, BRMS1, BUB1B, C1QA, CACNA1F, CALCOCO1, CAMK4, CASP8, CATSPERB, CAV1, CBR1, CBR3, CBS, CCL1, CCN1, CCN6, CCNB1, CCNB2, CCND1, CCND2, CCND3, CCNE1, CCNH, CCR5, CCR7, CD2, CD247, CD3D, CD3E, CD3G, CD9, CD93, CDC34, CDK1, CDK12, CDK4, CDK5, CDK6, CDK7, CDK8, CDKN1A, CDKN1B, CDKN2B, CDKN2C, CDKN2D, CDS1, CDT1, CENPE, CFLAR, CFP, CHEK1, CHEK2, CIC, CNNM4, CNTN6, CNTNAP1, COASY, COL18A1, COL19A1, COL1A1, COL7A1, COMT, COX11, CPLANE1, CROT, CSK, CSNK1D, CSNK1E, CSTF1, CTIF, CTLA4, CTNNB1, CTSD, CTTN, CXCL12, CXCL8, CYB5R4, CYP11A1, CYP11B2, CYP19A1, CYP1A1, CYP1B1, CYP24A1, CYP2C19, CYP2C8, CYP3A4, CYP3A7, DBN1, DCN, DIP2C, DIRAS3, DMBT1, DMTF1, DNASE1, DNMT1, DNMT3B, DPAGT1, DPF3, DPYD, DRD2, E2F2, EBAG9, ECHDC1, EGF, EGFR, EHF, EHMT1, EHMT2, EIF3E, EIF4E, EMG1, EPHX1, ERBB2, ERBB3, ERCC1, ERCC2, ERCC3, ERCC4, ERCC5, ERCC6, ESPL1, ESR1, ESRRG, ETV6, EXO1, F2, F5, FANCA, FANCC, FANCE, FANCF, FANCG, FANCI, FANCL, FASN, FBN1, FBXW7, FCER1A, FCGR2A, FCGR2B, FEN1, FGF3, FGF4, FGF8, FGFR1, FGFR2, FLNB, FN1, FOXA1, FOXP3, FZR1, GAB1, GADD45A, GAPDH, GATA3, GET1, GGA1, GGCX, GH1, GHR, GHRH, GHRHR, GHSR, GIPC1, GLG1, GLI1, GLO1, GLYAT, GMNN, GNAS, GNB3, GNRH1, GP1BA, GPC1, GPX1, GPX4, GRB7, GREB1, GREB1L, GREM1, GRIK1, GRIN2D, GSK3B, GSN, GSR, GSTA1, GSTM2, GSTM3, GSTM5, GSTO1, GSTP1, GSTT1, GSTZ1, GTF2A1, GTF2E1, GTF2F1, GZMB, H2AX, HDAC1, HDAC2, HDAC4, HDLBP, HFE, HIF1A, HLA-B, HLA-C, HLA-DPB1, HLA-DQA1, HMMR, HMOX1, HOXA3, HOXB13, HP, HRAS, HSD11B1, HSD17B1, HSD17B12, HSD17B2, HSD17B7, HSP90AA1, HSP90AB1, HSPA5, HSPB1, HSPB2, HTR3B, HUS1, ICAM1, ICAM5, IFNG, IGF1, IGF1R, IGF2R, IGFALS, IGFBP1, IGFBP2, IGFBP3, IGFBP5, IGFBP7, IGHMBP2, IKZF3, IL10, IL12RB2, IL13, IL17RB, IL18, IL1A, IL1B, IL1RN, IL6, ING1, INHBE, INS, INSR, IRS1, IRS2, ITGA2, ITGA3, ITGA6, ITGAV, ITGB1BP1, ITGB2, ITGB3, ITGB4, ITGB5, IVNS1ABP, JUN, KAT2B, KDM5B, KDR, KEAP1, KIF14, KISS1, KIT, KITLG, KL, KLF11, KLK10, KLK2, KLKB1, KMT5A, KPNA5, KPNB1, KRAS, LAMA1, LASP1, LEP, LEPROT, LHCGR, LIG4, LMO4, LPL, LRBA, LRIG1, LRP1, LRRFIP1, LSP1, LTA, LUM, MAD2L1, MAGEC2, MAP2K4, MAP3K1, MAP3K8, MAPK13, MAPK8, MAPK9, MAPKBP1, MAT2A, MBD2, MBD3, MBD4, MC1R, MCC, MDM2, MDM4, MEF2C, MGMT, MKI67, MLH1, MLXIPL, MMP1, MMP11, MMP12, MMP13, MMP2, MMP3, MMP7, MMP9, MPG, MRE11, MRPL23, MRPL41, MSH2, MSH3, MSH6, MT2A, MTA1, MTHFD1, MTR, MTRR, MTUS1, MTUS2, MUC1, MUC5AC, MUC6, MUS81, MUTYH, MYC, MYH1, MYH7B, MYH9, NAA16, NBN, NCF2, NCOA1, NCOA2, NCOA3, NCOA6, NCOR1, NCOR2, NEK2, NELL1, NELL2, NEU1, NEUROD2, NF2, NFKB1, NFKBIA, NLRP2, NME1, NMI, NOD2, NOTCH1, NOTCH2, NOTCH4, NPAS2, NQO1, NQO2, NR3C1, NR4A2, NRAS, NRIP1, NRXN2, NTRK3, NUMA1, NUP133, NUP214, ODC1, OTOF, PALB2, PARP1, PBOV1, PBRM1, PBX1, PCNA, PDCD11, PDZK1, PELP1, PEMT, PGAP3, PGC, PGR, PHB1, PIK3CA, PIK3CB, PIN1, PKMYT1, PLAT, PLAU, PLD2, PLG, PLK1, PLPPR3, POLB, POLD1, POLQ, PON1, PON2, POR, POSTN, POT1, POU1F1, PPARA, PPARG, PPARGC1A, PPM1D, PPP1CB, PPP1R13L, PPP2R1A, PPP2R1B, PPP2R2A, PPP2R5E, PRDM2, PRKACB, PRKACG, PRKAR1A, PRKAR2A, PRKAR2B, PRKCA, PRKDC, PRLR, PRMT1, PRPS1, PRRC2A, PSEN2, PTCH1, PTEN, PTGDS, PTGES, PTGIS, PTGS1, PTGS2, PTH, PTHLH, PTPN1, PTPRF, PTPRN2, PTPRT, PTTG1, PXDN, RAD1, RAD17, RAD23B, RAD50, RAD51, RAD51C, RARB, RASAL2, RASSF1, RB1, RB1CC1, RBBP8, RECK, RELA, REV1, REV3L, REXO2, RFX2, RGL1, RHOA, RIMS2, RIPK1, RNASEL, RNF146, RNF2, RPS6KA1, RRAS2, RRP1B, S100A1, S100A4, SEPHS2, SEPTIN4, SERPINB5, SERPINE1, SETDB1, SH2B2, SH3GLB1, SHARPIN, SHBG, SHC1, SHMT1, SIK3, SIPA1, SKP2, SLC19A1, SLC25A23, SLC26A4, SLC38A1, SLC38A3, SLC38A6, SLC45A2, SLC4A7, SLC67A1, SLC6A3, SLTM, SMAD7, SMARCA2, SMARCA4, SMURF1, SMURF2, SMYD3, SNAI1, SNAI2, SNCG, SOD1, SORL1, SP110, SPOCK2, SPTAN1, SRC, SRD5A1, SRD5A2, SREBF1, SST, SSTR1, SSTR2, SSTR3, SSTR4, SSTR5, ST18, STARD3, STARD8, STAT1, STAT6, STEAP1, STIP1, STK11, STMN1, STS, SULT1A2, SULT1E1, SZT2, TACC2, TAF1, TBP, TBX2, TBX4, TBXAS1, TCAP, TECTA, TERF1, TERF2, TERF2IP, TERT, TEX14, TFAP2A, TFAP2B, TFAP2C, TFF1, TFR2, TFRC, TG, TGFA, TGFB1, TGFBR1, TGFBR2, THBS3, THOC5, THRA, TIMELESS, TIMP2, TIMP3, TLK2, TLN1, TLR2, TLR3, TLR4, TMEM123, TMPRSS6, TNF, TNFRSF10B, TNFRSF10C, TNFRSF10D, TNFRSF1A, TNFRSF1B, TNFSF10, TNKS, TNKS2, TNR, TOP2A, TOPBP1, TOX3, TP53, TP53BP1, TP53I3, TP73, TPD52, TPD52L1, TPMT, TRIM25, TRIOBP, TSG101, TTK, TUBA1A, TUBA4A, TUBB, TUBD1, TWIST1, TXN, TXN2, TXNRD1, TXNRD2, TYMS, UBE2I, UCP2, UGT2B15, UGT2B4, UIMC1, UQCRFS1, USP1, VDR, VEGFA, VIM, VTCN1, WDR91, WEE1, WRN, XDH, XPC, XRCC1, XRCC2, XRCC3, XRCC4, XRCC5, XRCC6, YWHAH, YWHAQ, ZFP64, ZFYVE26, ZNF350, ZNF646, ZNF668, ZWILCH, ZWINT
